Source: Rummagene, which extracts columns of genes from supplementary tables. Genes are given as human symbols even where the study used another organism, and not in the table's order.

Genes (5): C2, C3, C4A, C5, C6
Column: entropy-24-00170.nxml--Pitch_Groups
Caption: C2, …, C6}. These six sub branch-based MSPs seemingly embrace homogeneity, as seen in **Table 13**  Table of major factors of Y=(aX,aZ) in six subgroups of the C group of pitchersC1C2C3C4C5C6

Paper: PMC8870834
